Paper: PMC12061580
Source: Rummagene, which extracts columns of genes from supplementary tables. Genes are given as human symbols even where the study used another organism, and not in the table's order.

Column: ab-24-0679.nxml-Table_3-Gene
Genes (6): AMH CYP19A1 DMRT1 FOXL2 RSPO1 SOX9

Column: ab-24-0679.nxml-Table_4-Gene
Genes (10): ADPGK GCK HK1 HK2 HK3 HKDC1 PFKL PFKM PFKP PKM

Column: ab-24-0679.nxml-Table_5-Gene
Genes (6): DNMT1 DNMT3A DNMT3B TET1 TET2 TET3

Column: ab-24-0679.nxml-Table_6-Gene
Genes (14): HAT1 HDAC1 HDAC10 HDAC11 HDAC2 HDAC3 HDAC4 HDAC7 HDAC8 HDAC9 SIRT2 SIRT3 SIRT6 SIRT7

Column: ab-24-0679-Supplementary-8.pdf-3-LHFPL2
Genes (29): CNTFR CYP19A1 DMRT1 DNAAF11 GATA3 HNF4A HOXA10 INHBA IRX5 KIT KITLG KLHL32 NASP NIBAN2 PDGFA PPP1R1B REN SALL1 SOX9 SRD5A1 SRD5A2 SYCP2 TBX3 TEX11 TGFB2 TLR5 TOX2 WDR19 ZFPM2

Column: ab-24-0679-Supplementary-10.pdf-2-gene_id
Genes (48): ACACB ACSL5 ACSL6 ACTC1 BAAT CARNS1 CBR4 CERKL COMT DGKG DGKH DMC1 DNAH12 DNM1L EDN2 ENPP1 GAMT HAAO HNF4A HSD17B4 IFI6 KIF12 KIF13B KIF1A KIF20B KIF6 KIF9 KMO KYNU MDH1B MLLT11 MYH11 MYH7 MYO3A MYO5B MYOC NDUFAF2 NMNAT2 NOX3 NOXO1 NR4A3 P2RX7 PASK PCK1 PGD PRKAA2 PXK SRD5A2

Column: ab-24-0679-Supplementary-13.pdf-0-Gene
Genes (21): AADAC ACAT2 BRDT DCPH1 DYDC1 GATA3 GCG HDAC11 ISL1 KMT5C MYOCD NDST4 NR1H4 NSUN6 PRDM14 PRDM6 PRDM8 RAG2 SETD7 TET2 UHRF2

Column: ab-24-0679-Supplementary-13.pdf-1-gene_id
Genes (45): AADAC ACAT2 ACTL6B BHLHE41 BRDT CEBPB CYP1A2 CYP3A5 DCPH1 DYDC1 FKBP6 GATA3 GCG GFI1 GSTO1 HDAC11 HEY2 HOXA10 ISL1 KLF4 KMT5C LEF1 MEF2C MYOCD MYOD1 NACC2 NDST4 NR1H4 NR4A3 NSUN6 PRDM14 PRDM6 PRDM8 RAG2 SALL1 SATB1 SATB2 SETD7 SKOR2 SMYD1 SOX9 TDRD5 TDRKH TET2 UHRF2

Column: ab-24-0679-Supplementary-16.pdf-0-geneID
Genes (6): ACAT2 CEBPB GATA3 ISL1 NR4A3 SALL1

Column: ab-24-0679-Supplementary-17.pdf-1-gene_id
Genes (15): HAT1 HDAC1 HDAC10 HDAC11 HDAC2 HDAC3 HDAC4 HDAC7 HDAC8 HDAC9 MORF4L1 SIRT2 SIRT3 SIRT6 SIRT7

Column: ab-24-0679-Supplementary-18.pdf-0-geneID
Genes (6): CYP3A5 GATA3 GCG PRDM14 PRDM8 TET2

Column: ab-24-0679-Supplementary-20.pdf-0-Gene
Genes (14): DCPH1 DYDC1 GATA3 GCG KMT5C NR1H4 NSUN6 PRDM14 PRDM6 PRDM8 RAG2 SETD7 TET2 UHRF2

Column: ab-24-0679-Supplementary-20.pdf-1-gene_id
Genes (23): CYP1A2 CYP3A5 DCPH1 DYDC1 FKBP6 GATA3 GCG GFI1 GSTO1 KMT5C NR1H4 NSUN6 PRDM14 PRDM6 PRDM8 RAG2 SATB1 SETD7 SMYD1 TDRD5 TDRKH TET2 UHRF2
